Paper: PMC10286830 (part 2 of 2)
Gene lists read by software from the paper's tables and supplementary files (Rummagene). Names were converted to human gene symbols, whatever the organism studied; row order is not kept.

Column: fimmu-14-1182525.pdf-5-Unnamed_0
Genes (14): CUX1, EIF2A, EIF4G3, ETNK1, GRK3, JDP2, MAP3K8, MESD, NRF1, PLEKHA6, THOC2, TIA1, TICAM2, WDR20

Column: fimmu-14-1182525.pdf-5-Unnamed_1
Genes (15): ACYP2, AP3S2, ATP6V0A1, CHPF, COX17, FAM91A1, MAP3K20, MTCL2, NOL4L, PTGS1, RAB6A, RERE, SLC9B2, TBC1D5, WDR33

Column: Table_1.xlsx-M1RKOvsM1-M1RKOvsM1
Caption: and the PD-L1 immune checkpoint are present among the upregulated gene subset (Figure 1C; **Supplementary Data 1**)  Fold change and p-value of genes with differential expression calculated by DESeq2 in M1 vs. M0 macrophages, M1+RKO vs. M1 and M+HCT15 vs. M1  Click here for additional data file
Genes (89): ACP5, ADM, ADORA3, AHRR, AKR1C1, APOBEC3A, ARL4C, ARMC9, ATP8B4, BAIAP2, BEX1, CAMK2D, CCDC68, CD300LB, CDKN2B, CDR2L, CEP170B, COLEC12, CSK, CXCL8, CXCR5, CYP1B1, CYP7B1, DGKE, DPYSL3, ELK3, EPHB2, EREG, F2RL2, FAM20C, FUCA1, GAD1, GFPT2, GIPC3, GP1BA, GPA33, GPR183, GPR68, HAAO, HES1, HIC1, HMGCS1, IL16, IL1B, IL1R1, IL31RA, IRF8, ITGB7, JAML, KLF5, LDLRAD3, LRP5, LY6K, MAP3K4, MBNL3, MRC1, MS4A6A, NBEAL2, NBL1, NIM1K, NQO1, NR4A2, NUPR1, P2RY13, PDE3B, PLA2G7, PLAAT3, PMP22, PPARGC1B, PVR, QPRT, RASAL1, RGS3, SCARB1, SEMA6B, SERPINB2, SERPINF1, SRXN1, SUCNR1, SYNPO, TCHH, TFPI, TGFA, THBS1, TMEM119, TRIM25, TUBB, VCAM1, VNN2

Column: Table_1.xlsx-M1HCT15vsM1-M1HCT15vsM1
Genes (45): AHRR, ARL4C, ARMC9, BAIAP2, CABLES1, CD81, CXCL8, CXCR5, CYP1B1, DPYSL3, ELK3, EREG, F2RL2, FABP4, FOSB, FUCA1, GP1BA, GPR68, GPR82, HIC1, IL1B, IL1R1, ITGB7, JAML, KLF5, LPAR6, LRP5, LY6K, MRC1, NR4A2, P2RY13, PACS1, PFDN1, RASAL1, RGS1, RGS3, RSRP1, SEMA6B, TCHH, TFPI, TGFB1, THBS1, TMEM119, TUBB, ZNF354A

Column: Table_3.xlsx-DGE-Gene_Symbol_sign
Caption: marked downregulation of gene expression (333 downregulated genes vs. 14 upregulated genes) (Figure 5E; **Supplementary Data 3**)  Fold change and p-value of genes with differential expression calculated by DESeq2, 3’UTR-APA and IPA calculated by Apalyzer, in M1 siSRSF12 vs. M1 siNTC macrophages  Click here for additional data file
Genes (312): ACE, ACTR6, ADCK1, ADORA2A, ADSS1, AFF1, AGL, AHDC1, ALDH1B1, ALDH7A1, ALG10B, ANKMY2, ANKRD28, ANO8, ANP32E, AP5M1, APC, APIP, ARCN1, ATG3, ATP2B4, AURKA, AZIN1, BCAT1, BCS1L, BET1, BKGD, BTAF1, BTG3, C17orf67, C1D, C2CD2, CAMK2D, CAMKK1, CCDC112, CCDC90B, CCNG2, CCSAP, CD1D, CDC42EP3, CDK6, CDKN2B, CEP192, CEP57L1, CHIC2, CHMP2B, CILK1, CLOCK, CNEP1R1, CNR2, COQ7, CPD, CRLS1, CRYBG3, CSTF2, CUL3, CYFIP2, CYP2R1, DAAM1, DBR1, DCK, DGKH, DPH3, DYRK2, EFR3A, EGR1, EID1, EID2, EIF2B1, EIF5A2, ELK3, EOGT, EOLA1, EREG, ERGIC2, EXOC6B, EXOC8, EXOSC3, EXT1, F8, FAM199X, FAM76A, FAM89A, FAM8A1, FARP1, FBXL14, FBXL17, FBXL4, FBXO4, FBXO45, FEM1C, FKBP9, FZD7, GCA, GFI1, GJB2, GOLGA8A, GOLGA8B, GPC4, GRAMD4, GRIK4, HEATR5B, HMBOX1, HMGB3, HS2ST1, HS3ST1, HSDL1, ICE2, IFIH1, IL6ST, INPP5F, IPMK, IPO8, ITFG1, ITGA6, ITPR3, KCNJ2, KDM1B, KLHL28, LETM2, LNX2, LRG1, LRPPRC, LTN1, LYSMD4, MAGEH1, MAP2K4, MAP4K5, MAP7D3, MBTPS2, MCM9, MDN1, MED31, MEF2A, MINPP1, MOB4, MOCS3, MRPL19, MRPL30, MRPL47, MRPL48, MRPS30, MSI2, MSR1, MTA3, MTERF4, MTIF3, MTMR12, MYBPC3, NAA15, NADK2, NAE1, NAPB, NBPF11, NCK1, NEK3, NFYA, NIPA1, NLK, NOP58, NPFFR1, NR4A2, NUDT19, NUP107, NUP155, NUP42, NUS1, OCSTAMP, OFD1, OLR1, ORC4, OTUD4, OXR1, OXSM, P2RY10, PABIR2, PAIP1, PALD1, PALS1, PARP2, PCMTD2, PCTP, PDE8A, PDK4, PEX13, PEX3, PIGH, PLAT, PLEKHF2, POLR2M, POLR3H, PPIG, PPP1CB, PPP1R12B, PPP4R3B, PPWD1, PRELID3A, PROB1, PRP4K, PSD, PSD3, PSMD10, PTGFRN, QPCT, RALGAPA2, RAP2A, RASA2, RBBP8, RBM48, RCHY1, RDH14, RELCH, REV1, RFC1, RMI2, RNF11, RNF2, RNF217, RNGTT, RPL39L, RPRD1A, RPS6KA5, RSPRY1, SCAF8, SEL1L, SELENOI, SENP1, SEPSECS, SERAC1, SESN1, SESTD1, SGTB, SHTN1, SLC22A15, SLC25A16, SLC35D1, SLC35F5, SLC36A4, SLC37A3, SLX4IP, SMAD1, SMC3, SMC4, SMU1, SNRK, SNRPE, SNRPG, SOCS2, SP3, SP4, SPATA20, SPTSSA, STRAP, STXBP5, SUPT7L, SYNJ1, TET2, TFAM, TLR6, TMEM163, TMEM218, TPP2, TRAPPC2B, TRIP11, TRMT6, TSC22D2, TTC23, TTC9, TWF1, TWSG1, U2SURP, UBE2Q2, UBR1, UBR5, UCHL3, UCN, UFL1, UNG, URB1, URI1, UROS, USO1, VANGL1, WDR48, WDR77, WDR90, YARS2, ZBED11, ZBTB11, ZBTB2, ZBTB33, ZDHHC17, ZFHX2, ZMYND11, ZNF136, ZNF236, ZNF25, ZNF260, ZNF44, ZNF468, ZNF549, ZNF561, ZNF587, ZNF587B, ZNF600, ZNF692, ZNF70, ZNF708, ZNF75D, ZNF808, ZSCAN21, ZSWIM4

Column: Table_3.xlsx-3_UTR-APA-3_UTR-APA
Genes (599): ABCC1, ABCG1, ABHD11, ABHD2, ABHD6, ACLY, ACOT9, ACVRL1, ADAM17, ADAMTSL4, ADCK5, ADH5, ADIPOR2, AHCY, AIFM2, ALDH16A1, ALDH3B1, ALG3, ANXA11, AP1B1, AP5B1, APMAP, ARF3, ARHGAP26, ARHGEF2, ARID1A, ARID3A, ARL4C, ARL6IP5, ARMC10, ARMC7, ARPC4, ARPC5, ARPIN, ARRB1, ARRDC1, ARSA, ASAH1, ASB1, ASCL2, ASL, ATF3, ATF5, ATL3, ATP6AP2, ATP6V0C, ATP6V0E1, ATXN1, B3GNT8, BABAM2, BCKDK, BCL2L13, BCL6, BET1L, BID, BLTP2, BSG, BTG1, C11orf24, C19orf47, C1QA, C6orf89, CALR, CAPZB, CAST, CAVIN1, CC2D1B, CCNI, CCNK, CCNY, CD274, CD40, CD44, CD59, CD68, CD82, CD86, CDC34, CDC42EP2, CDC42SE1, CDKN1A, CEBPB, CELF1, CELF2, CFAP410, CFD, CHD4, CHST11, CHST7, CIAO1, CISD3, CLEC16A, CLN8, CLSTN1, COA4, COMMD1, COPZ1, CORO1C, COX5A, COX6C, COXFA4L3, CPSF7, CPT2, CREG1, CSF2RB, CSK, CSNK1D, CSNK1G2, CSNK2A1, CSTB, CTBS, CTDSP2, CTIF, CTSS, CTSZ, CXXC5, CXorf38, CYB561A3, CYBA, CYBB, CYSTM1, CYTIP, DAG1, DBI, DCAF11, DCAF5, DDOST, DDRGK1, DDX19B, DDX6, DENND1C, DERL1, DIAPH1, DLGAP4, DNAJB1, DNAJB12, DNASE2, DNM2, DNPEP, DOT1L, DPP9, DUSP6, DVL3, DYNC2I2, EEPD1, EFHD2, EGLN2, EIF1, EIF1AD, EIF4A1, ELF4, ENGASE, ENTR1, EPHB2, EPSTI1, ETS2, ETV6, EXOC7, F11R, FAM120A, FAM20A, FARSA, FASN, FDFT1, FERMT3, FMNL3, FOXO3, FRAT2, FZD2, GADD45A, GADD45B, GALM, GBA1, GBP2, GCHFR, GET4, GLG1, GLIPR2, GLUL, GMEB2, GMPR2, GOLGA2, GOSR1, GOT1, GRB2, GRK6, GRPEL1, GRSF1, GTF3C2, H3-3A, H3-3B, H6PD, HDAC11, HDDC3, HEXA, HIPK2, HMGB1, HNRNPAB, HS3ST3B1, HTT, IBA57, ID2, IDS, IFI44L, IGFLR1, IL10RA, IL15RA, IL17RA, IL18BP, IL1RN, ILRUN, IMP3, INHBA, INPP5K, INSIG1, IP6K1, IRAK1, IRAK2, IRF1, IRF5, ISY1, ITGB2, ITGB5, ITPRIPL2, JOSD1, JPT1, JUN, KCMF1, KCNN4, KCTD7, KDELR1, KDM2A, KDM2B, KDM6B, KHSRP, KIAA0930, KIAA2013, KIF1C, KLF6, KLHL42, KLHL6, KRI1, LAIR1, LAPTM5, LARP1, LASP1, LCP2, LDHA, LEMD2, LHFPL2, LSM12, LST1, LTBR, MACROH2A1, MAFB, MAP3K3, MAP7D1, MAPKAPK2, MAPKAPK3, MAT2A, MAVS, MBD2, MBNL1, MDFIC, MED13L, MED29, MED8, MEGF9, METRNL, METTL22, MFHAS1, MFSD11, MGAT1, MGLL, MGST3, MIDN, MIMS2, MITF, MKNK2, MLLT6, MLX, MLXIP, MOB1B, MOB3C, MRPL20, MRPL52, MRPS18B, MSANTD3, MSC, MSRB1, MST1, MTA2, MTHFR, MXD4, MYO9B, NACC1, NAGA, NAXE, NCF2, NCKAP1L, NCOR2, NDOR1, NDUFA2, NDUFC2, NDUFV3, NECAP2, NFAM1, NFIC, NFKBIA, NFKBIE, NFYC, NIBAN1, NMRAL1, NOTCH2, NPEPL1, NRP2, NUCB1, NUDCD3, NUDT16, NUDT18, NUPR1, OAZ1, OAZ2, OPTN, ORAI1, ORAI2, ORMDL2, OSBPL5, OST4, P2RX7, PAGR1, PAK1, PARVB, PDIA3, PDPK1, PDXK, PECAM1, PEX6, PGAM1, PGAP6, PGP, PHF2, PHF23, PHF8, PHLDA3, PIGO, PIM1, PINK1, PLAGL2, PLCB3, PLCG2, PLEKHG2, PLEKHO1, PLIN2, PLSCR3, PLXNA1, POGZ, POLDIP3, POLH, POLR2J, POLR2L, POLR3K, POMP, POP5, PPDPF, PPP1R15A, PRDX6, PRELID1, PRKCD, PRKCSH, PRR13, PRRC2B, PSAP, PSD4, PSEN2, PSMA7, PSMD11, PSMD7, PSMD8, PTDSS2, PTMA, PTP4A2, PTPN1, PUF60, PYGB, QTRT1, RAB10, RAB14, RAB2A, RAB35, RAB3GAP1, RABIF, RAC1, RALA, RALY, RANBP3, RAPGEF1, RBM14-RBM4, RBM15B, REEP5, RETREG2, RFC2, RHOF, RILPL2, RNASET2, RNF121, RNF126, RNF181, RNF216, RPAIN, RPIA, RPL13A, RPL14, RPL27A, RPL34, RPL36, RPP25, RPS16, RPS19, RPS25, RPS27, RRAGC, RUNX1, RXRA, S100A6, SAP18, SAP30BP, SAR1A, SAT1, SBF1, SCAMP2, SDC3, SELENOH, SELPLG, SERBP1, SERP1, SERPINB1, SERTAD3, SESN2, SETD1B, SH3BP2, SH3GLB1, SIAH2, SIL1, SIRPA, SLC1A4, SLC25A11, SLC25A19, SLC25A45, SLC31A1, SLC35E1, SLC35E3, SLC35H1, SLC39A11, SLC43A2, SLC66A2, SLC6A8, SLC7A11, SLC7A7, SLC8A1, SMAP2, SMARCA4, SMCO4, SMDT1, SMIM12, SMIM7, SNTB2, SNX27, SNX8, SOCS1, SOD1, SPCS2, SPCS3, SPOP, SPPL3, SPRYD3, SQOR, SREBF2, SRGN, SRP54, SRSF2, SSTR2, ST3GAL1, ST3GAL2, STK11, STK24, STK40, SURF4, SUSD6, SYNRG, TACC1, TANGO2, TAPBP, TAPBPL, TARS2, TBC1D22A, TBC1D9B, TBCC, TBL1X, TCF4, TCN2, TECPR1, TENT5A, TERF2IP, TGOLN2, TLE3, TM2D1, TM7SF3, TM9SF4, TMBIM1, TMBIM6, TMCO4, TMEM106A, TMEM138, TMEM140, TMEM179B, TMEM51, TMEM53, TMEM59, TMEM63A, TMEM86A, TNFAIP3, TNFSF13B, TNS3, TPM4, TPP1, TRAF7, TRIM41, TRMT2A, TSEN34, TSPAN3, TSTD1, TUBA1A, TUBA1B, TXN2, TXNIP, UBAC1, UBE2D2, UBE2J1, UBE2J2, UBE2L3, UBE2Z, UBOX5, UBXN6, ULK1, UNC13D, UNKL, USP19, USP22, USP36, USP4, USP7, VAMP2, VAMP8, VAV2, VCL, VGLL4, VOPP1, VPS26B, WARS1, WBP1, WDR1, WDR13, WDR5, WIPF1, WIPI2, WIZ, WNK1, WSB1, YBX1, YIPF2, YKT6, YRDC, YTHDF1, YTHDF2, YWHAB, YY1, ZBTB43, ZBTB46, ZBTB47, ZBTB7A, ZC3H18, ZC3H7B, ZDHHC7, ZFAND3, ZFAND5, ZFP36L1, ZFP36L2, ZFP91, ZFTRAF1, ZFYVE26, ZNF22, ZNF276, ZNF618, ZNF710, ZNF746, ZNF777, ZNF865, ZNRF2

Column: Table_3.xlsx-IPA-IPA
Genes (879): AAK1, ABCC3, ABCG1, ABHD12, ABHD18, ABHD8, ABL2, ABR, ACBD3, ACIN1, ACOT8, ACOT9, ACTR2, ADAM10, ADAP1, AFF1, AFTPH, AGAP3, AGO3, AHCYL2, AHNAK, AHRR, AIG1, AK2, AKAP13, AKR1A1, ALCAM, ALDH6A1, AMBRA1, AMDHD2, AMZ2, ANKH, ANKRD44, ANO10, ANP32B, ANTXR2, ANXA4, AOPEP, APBA3, APMAP, APOBEC3G, APOL3, ARHGAP31, ARHGAP35, ARHGEF18, ARID1B, ARID5B, ARIH2, ARMC7, ARMC9, ARMH3, ARPC4-TTLL3, ARPC5, ARPIN, ARPIN-AP3S2, ARRB1, ARSB, ASAH1, ASAP1, ATF5, ATG10, ATG7, ATP1B1, ATP1B3, ATP2A2, ATP5F1E, ATP5MF-PTCD1, ATP5PD, ATP6V1H, ATP9B, ATXN1, ATXN2, ATXN7, ATXN7L1, AVL9, BAHD1, BAIAP2, BCL2L1, BCL2L13, BCL2L2-PABPN1, BCR, BFAR, BID, BIN3, BLZF1, BMAL2, BMPR2, BORCS8-MEF2B, BPTF, BRAP, BRD4, BRF1, BRI3, BTBD7, BTN3A2, C15orf40, C1RL, C22orf39, C5orf24, C6orf62, C8orf44-SGK3, CALM2, CALML4, CARHSP1, CAST, CASZ1, CBFA2T2, CBL, CBX7, CCAR1, CCDC32, CCDC88A, CCDC93, CCM2, CCND3, CCSER2, CCT4, CD164, CD40, CD44, CDC42, CDCP1, CDK11B, CDS2, CELF1, CELF2, CEP295, CERK, CERS6, CFLAR, CHD3, CHD8, CHID1, CHKA, CHRNA5, CIRBP, CLASRP, CLEC16A, CLIP2, CLIP4, CLSTN1, CMIP, COMT, COPG2, COPZ1, CORO7-PAM16, COTL1, CPM, CPNE1, CPPED1, CPSF7, CREB1, CREB3L2, CREBBP, CREBL2, CRTC1, CSNK2A2, CSTF3, CTSC, CTSL, CTSZ, CTTN, CUEDC1, CUL1, CUL4A, CUL9, CWF19L1, CXorf38, CYB5R3, CYFIP1, CYRIB, CYSTM1, CYTH1, D2HGDH, DAPK1, DAZAP2, DCAF10, DCAF7, DDB2, DDX5, DEAF1, DEF8, DENND1A, DFFA, DGCR2, DGKZ, DGLUCY, DHRS3, DHTKD1, DHX38, DIABLO, DIP2A, DIP2B, DNAAF9, DNAJA1, DNAJC11, DNAJC14, DNAJC15, DNAJC25-GNG10, DNAJC5, DNTTIP1, DOCK4, DOK3, DOT1L, DPP9, DRAM1, DSE, DTNBP1, DUSP22, DYNLT1, ECI1, EEF2K, EHMT1, EIF2S3, EIF3A, EIF3H, EIF3J, EIF4A2, EIF4E2, EIF4EBP2, EIF4G3, ELF2, ELL2, ELOB, ELOVL5, ELP5, EMC3, ENTPD1, EPB41, ERCC1, ERGIC1, ERN1, ETF1, ETV7, EXOSC7, FAAP20, FAM168A, FAM193A, FAM219B, FAM222B, FARP1, FARS2, FAU, FBRSL1, FGFR1, FLAD1, FLCN, FMC1, FMC1-LUC7L2, FMNL2, FNBP1, FNDC3B, FOXK1, FOXN3, FOXP1, FPGS, FTH1, FYB1, GAB2, GALK2, GALM, GAS7, GATD3, GBF1, GBGT1, GCDH, GCH1, GCNT1, GGCX, GLB1, GM2A, GMDS, GNA12, GNAQ, GNB1L, GNG7, GOPC, GOT1, GPI, GPNMB, GPR107, GPR157, GPR75-ASB3, GRAMD1A, GRAP2, GRIPAP1, GSK3B, GSTO1, GSTZ1, GTF2F1, GTF2I, GTF2IRD1, GTPBP2, GXYLT2, H2AJ, HAGH, HCK, HDAC8, HDHD2, HDLBP, HERPUD1, HEXB, HEXD, HGSNAT, HIF1A, HIP1, HIPK2, HIVEP3, HK1, HM13, HMGA1, HNRNPA1, HNRNPA3, HNRNPM, HNRNPU, HOOK2, HPS1, HS3ST3B1, HS6ST1, HSCB, HSF1, HSH2D, HSP90AA1, HTT, HYAL3, ICOSLG, IDO1, IDS, IGF2R, IL17RA, IL4I1, ILKAP, ILRUN, INF2, ING5, INPP4A, IQGAP1, IQSEC1, IQSEC2, IREB2, ISY1-RAB43, JAK1, KAT7, KCNAB2, KCNK13, KCTD13, KCTD2, KDM2B, KDM4A, KDM5A, KHDRBS1, KIAA0513, KIF13B, KIF2A, KLC1, KLF6, KLHL22, KLHL36, KMT2E, KPNA4, KYNU, LACTB, LAMP2, LARP1, LARP4B, LCOR, LEPROTL1, LGALS1, LHFPL2, LIMK2, LIPA, LLGL2, LMAN2, LMAN2L, LMNA, LNPEP, LOC102724594, LPIN2, LPP, LRCH4, LRMDA, LRP10, LRRC61, LRRC8A, LRRC8D, LSM7, LSS, LUC7L2, LYPLA1, MAD1L1, MAF, MAML2, MAN2B1, MANBA, MAP2K5, MAP4, MAPK8IP3, MAPKBP1, MCFD2, MCU, ME1, MECP2, MED1, MED13L, MED27, MED6, MED8, MERTK, METTL2B, METTL8, MFSD11, MGAT1, MGAT5, MGLL, MICOS10, MICOS10-NBL1, MKLN1, MLLT6, MMP24-AS1-EDEM2, MPDU1, MRAS, MRC2, MRPL2, MRPL38, MRPL4, MRPS25, MRPS6, MSL1, MTA1, MTCL2, MTG1, MTMR2, MVB12A, MVP, MYH9, MYO15B, MYO18A, MYO9B, MZT2A, MZT2B, N4BP2L1, NAA38, NAAA, NADSYN1, NAP1L1, NBDY, NBR1, NCOR1, NDE1, NDST2, NDUFS8, NECAP2, NECTIN2, NEDD8-MDP1, NELFB, NEURL4, NFATC1, NFATC3, NFKBID, NFX1, NISCH, NME1-NME2, NOTCH2, NPAS1, NPEPPS, NPL, NPLOC4, NR3C1, NR6A1, NRF1, NRP2, NSD2, NSL1, NSMCE2, NT5C2, NUB1, NUBP1, NUCB1, NUDC, NUDCD3, NUDT2, NUDT22, NUMB, NUP214, NUP85, NUP98, OAS3, OPA3, OS9, OSBPL8, OSER1, P2RY11, P2RY6, P4HB, PACS1, PAK2, PAQR8, PATZ1, PAWR, PBX3, PC, PCGF3, PCGF5, PCMT1, PCNX1, PDAP1, PDCD1LG2, PDCD2, PDE6D, PDLIM5, PDSS2, PEDS1, PEDS1-UBE2V1, PELP1, PEX13, PEX14, PEX6, PGPEP1, PHACTR4, PHF19, PHF20, PHKG2, PI4K2A, PI4KA, PIAS2, PICALM, PILRA, PKNOX1, PLAUR, PLCB3, PLD3, PLEKHJ1, PLEKHM3, PLEKHO1, PML, PNISR, PNKD, POLL, POLR1D, POM121C, PPAN-P2RY11, PPARD, PPHLN1, PPIE, PPM1G, PPP1R12C, PPP1R37, PPP1R7, PPP2R5E, PPP3CC, PPP5C, PPP6R2, PRDM2, PRDX1, PREX1, PRKAR2A, PRKX, PRMT2, PRMT2IP, PSEN1, PSMB5, PSMF1, PSMG2, PTBP3, PTDSS2, PTP4A2, PTPN18, PTPN2, PTPRA, PTPRC, PTPRE, PTPRJ, PUM1, PUM2, QKI, R3HDM2, RAB10, RAB18, RAB2A, RAB31, RAB5C, RAB5IF, RAB6A, RABEPK, RABL6, RAD23A, RAD23B, RAD51, RALA, RALY, RAPGEF1, RASAL2, RASSF4, RASSF5, RB1, RBBP4, RBCK1, RBM10, RBM14-RBM4, RBM23, RBM47, RBM6, RBMX, RBMXL1, RCC2, REEP3, RERE, RFFL, RGL1, RGS10, RGS3, RHNO1, RILPL1, RIPK1, RMDN1, RNASET2, RNF103-CHMP3, RNF130, RNF145, RNF213, RNF220, RNF24, RPIA, RPL17-C18orf32, RPL27A, RPL34, RPL36A-HNRNPH2, RPL6, RPS10-NUDT3, RPS23, RPS29, RPS6, RPS6KA2, RPS6KA3, RPS9, RRP1B, RSRP1, RSU1, RUBCN, RUNX1, RWDD2B, SAE1, SAMD4A, SAMM50, SBNO2, SCAMP1, SCAMP4, SCMH1, SCO2, SDHA, SEC22C, SELENOF, SELENOH, SEMA3E, SERF2, SERPINB9, SETD3, SETD5, SETDB1, SF1, SGK1, SGK3, SGSM3, SH2B3, SHARPIN, SIK2, SIPA1L1, SIPA1L3, SLC16A5, SLC17A5, SLC1A3, SLC23A2, SLC25A25, SLC25A26, SLC25A37, SLC27A4, SLC30A9, SLC35E3, SLC36A1, SLC37A1, SLC38A10, SLC39A11, SLC43A2, SLC44A1, SLC66A1, SLC6A6, SLC7A11, SLC9A9, SLCO3A1, SMAD2, SMARCC1, SMG6, SMG7, SMIM14, SMYD4, SNAP29, SNX1, SNX10, SNX19, SNX24, SNX29, SNX5, SOD2, SORBS3, SP110, SPATA13, SPECC1L, SPG21, SPRTN, SPTLC1, SQOR, SQSTM1, SRC, SRGAP2, SRP19, SRPK2, SSU72, ST13, ST20-MTHFS, ST6GAL1, STAG2, STAT1, STAT3, STAT6, STK32C, STK4, STOM, STPG1, STX8, STYXL1, SUFU, SYN3, SYNJ2, SZT2, TAF15, TAOK2, TAOK3, TARDBP, TAX1BP1, TBC1D16, TBC1D20, TBC1D22A, TBC1D5, TBC1D8, TBCA, TBCD, TCEAL3, TCF3, TFCP2, TFDP1, TGFBI, TGIF2-RAB5IF, THRA, TIAM1, TIMM44, TIRAP, TKFC, TLE1, TLN1, TM9SF1, TMA7, TMBIM4, TMED7-TICAM2, TMEM11, TMEM175, TMEM222, TMEM245, TMEM79, TMEM87A, TNFAIP8L2-SCNM1, TNFRSF1B, TNFSF12-TNFSF13, TNRC18, TNRC6A, TNS3, TOP6BL, TOR1B, TPM4, TPT1, TRA2A, TRAF1, TRAM1, TRANK1, TRAP1, TRAPPC6A, TRAPPC9, TRIM13, TRIM44, TRIO, TRPS1, TSPAN9, TTC28, TTC4, TTL, TTLL4, TUBB6, TUBGCP3, TULP4, TUT7, TXNDC11, TXNRD1, U2AF1, UBAP1, UBAP2L, UBE2D3, UBE2E2, UBE2G2, UBE2K, UBE2O, UBE2V1, UBE2Z, UBOX5, UCK2, UGGT1, UQCRB, URGCP-MRPS24, USP10, USP13, USP19, USP33, USP36, USP4, VIM, VMP1, VPS53, VRK3, VTI1A, WAC, WAPL, WDR20, WDR25, WDR33, WDR4, WDR45, WIPF1, WIPF2, WIPI2, WNK1, WTAP, XPO1, XPO5, XYLT1, YARS2, YBX3, YIF1B, YJU2B, YY1, ZBTB4, ZBTB46, ZBTB8A, ZC3HAV1, ZDHHC14, ZDHHC3, ZDHHC5, ZDHHC8, ZEB2, ZFHX3, ZFP64, ZFTRAF1, ZMAT2, ZMIZ1, ZMYM3, ZMYND8, ZNF219, ZNF24, ZNF398, ZNF655, ZNF708, ZNF710, ZNF713, ZNF721, ZNF813, ZNHIT1, ZP3, ZRANB3, ZSCAN2, ZSCAN5A, ZSWIM6, ZXDC
